Paper: PMC13647689
Gene lists read by software from the paper's tables and supplementary files (Rummagene). Names were converted to human gene symbols, whatever the organism studied; row order is not kept.

Column: v1.xml-Table_2-Nearest_Gene; 13059_2026_4196_MOESM2_ESM.xlsx-Table_S5-Unnamed_3
Genes (14): APOE GLP2R HLA-DRB5 MCUB UMOD SLC38A10 MYL3 GATA4 HLA-DRB1 APOA4 ZPR1 MORC1 DPP4 TDRD5

Column: 13059_2026_4196_MOESM2_ESM.xlsx-Table_S4-Unnamed_13
Genes (15): HLA-DRA SLC38A10 DPP4 HLA-DRB1 TDRD5 MYL3 MCUB GLP2R APOE HLA-DRB5 UMOD GATA4 MORC1 ZPR1 APOA4

Column: 13059_2026_4196_MOESM2_ESM.xlsx-Table_S7-Unnamed_9
Genes (44): PAFAH1B2 AFF4 TRMT10A APOA5 CLIC1 AGER LENEP RNF214 SIK3 TAGLN SIDT2 HLA-DRB1 ERI1 NOTCH4 LAMC1 BACE1 APOE CKS1B ZPR1 APOA4 GATA4 MSRA APOA1 HLA-DQA1 FLAD1 SHC1 DDAH2 HLA-DRA MTTP APOC3 MFHAS1 BUD13 PBX2 HLA-DRB5 PCSK7 TSBP1 XKR6 GLP2R API5 C4orf17 HLA-DQB1 PPT2 PRRT1 UMOD
